Paper: PMC8427802
Source: Rummagene, which extracts columns of genes from supplementary tables. Genes are given as human symbols even where the study used another organism, and not in the table's order.

Column: Data_Sheet_3.CSV--Unnamed_0
Caption: provided in Supplementary Table 2. All results of fuzzy c-means clustering are provided in **Supplementary Table 3**  The results of fuzzy c-means clustering, including the assignments of exosomal proteins and the membership of exosomal proteins in different clusters. The standard deviation of each exosomal protein expression within a certain group (Normal, MCI, or AD) is also shown  Click here for additional data file
Genes (284): A1BG A2M ACTA2 ACTB ACTN1 ADA2 ADAMTS13 ADAMTSL4 ADIPOQ AFM AGT AHSG ALAD ALB ALDOA ALDOB ALDOC AMBP APCS APMAP APOA1 APOA2 APOA4 APOB APOC1 APOC2 APOC3 APOC4 APOD APOE APOF APOH APOL1 APOM ARPC2 ATP1A3 ATP5F1A ATP5F1B ATRN BCHE BLVRB BTD C1QA C1QB C1QC C1R C1RL C1S C2 C3 C4A C4B C4BPA C4BPB C5 C6 C7 C8A C8B C8G C9 CAMP CAP1 CAT CAVIN2 CD14 CD163 CD5L CDH5 CETP CFB CFH CFHR1 CFHR2 CFHR3 CFHR4 CFHR5 CFI CFL1 CFP CLEC3B CLU CNDP1 CNTN1 COL6A1 COL6A3 COLEC11 COMP CP CPB2 CPN1 CPN2 CRP CRTAC1 CST3 DBH DCD DSC1 ECM1 EEF1A1 EFEMP1 ENO1 F10 F11 F12 F13A1 F13B F2 F5 F7 F9 FBLN1 FBLN5 FBN1 FCGBP FCGR3A FCGR3B FCN1 FCN2 FCN3 FERMT3 FETUB FGA FGB FGG FLNA FN1 GC GNPTG GPLD1 GPX3 GSN H2BC12 HABP2 HBB HBD HBG1 HGFAC HP HPR HPX HRG HSP90AA1 HSP90AB1 HSP90B1 HSPA1L HSPA5 HSPA8 HSPB1 HSPG2 IGF2 IGF2R IGFALS IGFBP3 IL1RAP INHBC ITIH1 ITIH2 ITIH3 ITIH4 JCHAIN JUP KLKB1 KNG1 KRT1 KRT10 KRT14 KRT2 KRT5 KRT6B KRT9 LBP LCAT LCP1 LDHA LDHB LGALS3BP LIMS1 LPA LRG1 LRP1 LRRC15 LUM LYZ MAN1A1 MAN2A1 MASP1 MASP2 MBL2 MBP MINPP1 MMP2 MRC1 MST1 MYH1 MYH4 NCAM1 NEFL NEFM NEO1 NID1 NOTCH2 NOTCH3 NUCLEOLIN ORM1 ORM2 P4HB PARVB PCOLCE PCYOX1 PDIA3 PEPD PGK1 PGLYRP2 PIGR PKM PLG PLTP PLXDC2 PON1 PON3 PPBP PRDX2 PRG4 PROC PROS1 PROZ PSMA2 PSMA8 PTGDS PTPRF PTPRS PZP QSOX1 RBP4 RPS27A RSU1 S100A8 S100A9 SAA1 SAA4 SELENOP SELL SERPINA1 SERPINA10 SERPINA3 SERPINA4 SERPINA6 SERPINC1 SERPIND1 SERPINF1 SERPINF2 SERPING1 SFN SHBG SOD1 SPP2 SRC ST13 TAGLN2 TF TFRC TGFBI THBS1 THBS4 TLN1 TNC TNXB TPM1 TPM2 TPM3 TPM4 TRIM3 TTR TUBA1C TUBA4A TXN VCL VTN VWF YWHAE YWHAG YWHAZ ZYX

Column: Data_Sheet_4.CSV--MCI_versus_normal
Caption: trend across the progressive steps of cognitive decline. Results of t-tests were provided in **Supplementary Table 4**  Detailed results of the DEPs between different stages of cognitive decline  Click here for additional data file
Genes (16): APOA2 C4BPA C4BPB C7 CAP1 CFP ENO1 F11 F12 FCN3 FERMT3 HSP90AB1 NUCLEOLIN PRG4 YWHAZ ZYX

Column: Data_Sheet_4.CSV--Unnamed_5
Genes (17): APOA2 C4BPA C4BPB C7 CAP1 CFP ENO1 F11 F12 FCN3 FERMT3 HSP90AB1 ID1 NUCLEOLIN PRG4 YWHAZ ZYX
